Paper: PMC9411923
Gene lists read by software from the paper's tables and supplementary files (Rummagene). Names were converted to human gene symbols, whatever the organism studied; row order is not kept.

Column: 6703053.f4.docx-0-gene
Caption: Table S3: DEGs with significant correlation with overall survival of LUAD  Click here for additional data file
Genes (116): GIMAP4, CD300C, TNFRSF13B, CLEC4G, FCRL3, HLA-DQA1, CD69, FCRLA, TMEM273, CD226, INHA, CLEC4A, GPIHBP1, IKZF1, CD22, TLR7, S100P, RTN1, ICAM3, XIRP1, CD1E, NCKAP1L, DOK2, GAPT, CRB2, IL16, RCSD1, ACKR1, SERTM1, FOLR2, SPN, CHRNA5, CYTH4, LILRA4, STAP1, SLCO2B1, BTK, RGS18, LY86, GIMAP6, TESPA1, MCEMP1, CD300LG, GPR34, GNRH2, CLEC17A, GPR174, PTPRQ, IRF8, ABCC8, NLRC4, ZNF831, PLEK, KBTBD8, MS4A1, CD19, LAX1, CD28, DOCK2, CD33, TMEM236, GIMAP8, P2RY12, CLEC10A, SASH3, FCRL1, EVI2B, P2RY13, CD80, GIMAP5, CCL14, CSF2RB, ADPRHL1, OLR1, ARHGEF6, ARHGAP15, NIBAN3, FCRL4, FCER1A, RUBCNL, SIT1, BLK, PTPRC, LCN6, MARCHF1, RASGRP4, FCER2, ABI3BP, MS4A6A, CD79B, BCAN, CNR2, PTX3, HPGDS, SCIMP, VEGFD, TLR10, CASS4, MPEG1, CCR2, LST1, DNASE2B, FDCSP, TNFSF8, ADAMTS8, PRKCB, SLAMF1, ALOX5AP, PKHD1L1, PI16, CPA3, CR1, BARX1, RSPO1, CD53, CD200R1

Column: 6703053.f5.docx-0-gene
Caption: Table S4: DEGs with significant correlation with overall survival of LUAD data from GEO  Click here for additional data file
Genes (65): ENO3, ADH1B, CLEC4C, GAPT, CD86, NIBAN3, GPR84, C1QC, AQP9, HAVCR2, C1QB, C7, TMED6, MSR1, ABI3BP, KLHL4, COL6A5, IL16, ZNF831, ADAMDEC1, ADAMTS8, IL1B, LAIR1, FCER1A, GPIHBP1, RNASE6, CYSLTR2, PPARGC1A, DACT2, PTPRC, COL6A6, BPIFA2, MAFB, MS4A4A, SIGLEC7, FPR1, FMO2, CRB2, TAT, ITLN1, PDCD1LG2, BCL2A1, C3AR1, RGS1, PKHD1L1, WDR72, MS4A6A, HMGCS2, CPA3, IL21R, CD300LG, SLA, CASP5, LILRB2, CSF1R, DNASE2B, PIK3AP1, DKK4, FPR3, CD180, SLCO2B1, ABCD2, CCR2, DOCK2, FCGR2B
